Source: Rummagene, which extracts columns of genes from supplementary tables. Genes are given as human symbols even where the study used another organism, and not in the table's order.

Genes (10): DUSP1, DUSP3, ELF1, GATA3, HGS, IRS2, NCK2, NR3C1, RPS6KA2, SQSTM1
Column: oncotarget-06-44593.nxml--Gene_A
Caption: group. Finally, a tamoxifen therapy benefit predictive signature consisting of ten gene pairs (Table **5**)  The tamoxifen therapy benefit predictive signatureGene SymbolCDK1ACTA1BAXTRIOCASP2PDE1BPIK3R4

Genes (7): ACTA1, BAX, CASP2, CDK1, PDE1B, PIK3R4, TRIO
Column: oncotarget-06-44593.nxml--Unnamed_4

Paper: PMC4792578
